Paper: PMC9074964
Source: Rummagene, which extracts columns of genes from supplementary tables. Genes are given as human symbols even where the study used another organism, and not in the table's order.

Column: oyac037_suppl_supplementary_material.docx-2-Gene
Caption: DNA using an 80-gene amplicon-based NGS assay including the detection of fusions, (Lucence LiquidHallmark, **Supplementary Table S1**)  Click here for additional data file
Genes (8): NF1 FLT3 MAP2K2 TERT ALK ATM TP53 GNAS
